Gene lists read by software from the paper's tables and supplementary files (Rummagene). Names were converted to human gene symbols, whatever the organism studied; row order is not kept.

Genes (5): TEX14, TEX15, GAPDH, TEX11, TEX12
Column: jbra-22-03-0185.nxml--Gene
Caption: reaction (PCR) primers for TEX11, TEX12, TEX14, and TEX15 were designed using PerlPrimer v1.1.20 (**Table 1**)  Oligonucleotide primer sequencesGAPDHTEX11TEX12TEX14TEX15

Paper: PMC6106636
